Paper: PMC10213787
Source: Rummagene, which extracts columns of genes from supplementary tables. Genes are given as human symbols even where the study used another organism, and not in the table's order.

Column: Table_1.xlsx-Sheet1-primer
Caption: gene and U6 were used as reference genes. The primer sequences are listed in **Supplementary Material**  Click here for additional data file
Genes (7): MFN2, SPTAN1, ULK3, CDC42, KANK2, EDEM3, TCN1

Column: Table_5.xlsx-DEmRNA-gene_name
Caption: Click here for additional data file
Genes (601): FAM107A, ZNF646, TRIM32, MTUS2, USP3, KIF13A, RAB6B, COL16A1, NSD2, CCNH, ANKRD39, CNOT4, VPS13B, ZNF862, USO1, MSRB1, RPS6KA4, SMG7, LAMA2, LPIN1, ITGB4, NFX1, PPP1R26, PTEN, COL23A1, SGCE, CCDC15, DNM2, GBGT1, TCN1, TMEM176B, FLI1, SEC16A, TFDP2, C4BPA, TRIM2, PHACTR1, CGNL1, EHBP1L1, CLASP2, UXS1, ZFHX4, PLEKHA7, SLC12A6, SYNPO2, CADPS2, ANKS1B, MRRF, SIRT6, AMPD3, WDR45B, PAGE4, ADAM28, OSBPL3, ALDH1L1, TMC6, SFSWAP, P4HA3, ERV3-1, MAN2A2, ICA1, PPP1R3C, ADNP, GDF9, KASH5, SYT7, G0S2, EZH2, CEP152, ULK1, DDIT4, VWA8, CDC42, INTS10, CADM1, PPIP5K1, CLP1, TREX1, CNR1, TMEM129, ELF5, ZNF143, RALGPS1, STARD8, LIN7A, TMEM255B, RTL5, MAPK8IP3, PPP1R7, NTHL1, COL1A1, MAP4K2, APBB3, USP24, MANBAL, DEPDC5, DNPEP, DAP3, ZC3H11A, DHX34, CLDND1, SF3B5, CYFIP2, ZBTB21, PLAGL1, PTK7, PPP2R5B, CSTA, MGAT5B, SOX5, FBXL12, DZANK1, TACC2, FHIP1B, RAP2C, CTNND1, UCKL1, SDR42E1, NR2C2, SMARCC2, MAPT, BAX, P4HA1, TLN2, ST6GALNAC4, SGSM3, TMEM68, GCNT3, DOT1L, OLFM4, MDC1, SH3GLB2, PARPBP, ARHGAP17, SH3GLB1, EML2, ABI3BP, PPM1H, NBAS, TRERF1, DPEP2, RFX3, ATOSB, GMEB2, RESF1, ALOX12, ACAP3, MBP, IKBKE, NAV3, TFRC, RTEL1, ERBB4, ITPR2, KIAA1614, MBNL1, DNAJC13, SLC26A7, ESRP1, LIMCH1, NIPAL2, EIF4EBP1, CPSF6, INKA2, AREL1, SRRM2, C2CD3, BMPER, RAP1GAP, ABCC1, TP53INP2, PHF3, POU2F2, FLNB, TAF2, RGL2, CCSER2, CLN3, CTDP1, CNTRL, NAA35, ZNF536, SEMA6C, DNAJB12, CASK, ARHGAP39, IGDCC4, ZNF652, USB1, ZSCAN31, INSIG1, WSCD2, GABRB2, ADD1, NLRC5, IBSP, SERPINA11, BCL9L, DTX4, ALPK1, INVS, MIER1, ERI3, PEG3, ARHGEF7, BCAS3, LLGL2, TM4SF19, CTTNBP2, COPS5, TARBP1, ZSCAN20, CCNJ, NEB, PUM2, PMM1, RAPGEF4, SDF4, DPAGT1, ULK3, ISLR2, SHPRH, PHIP, GRAMD1B, TECPR2, ADAM22, PTP4A3, KIF21A, CCDC78, MSMO1, PRPF3, MFN2, NEMF, PTCH1, TTC4, WDR4, SLC39A1, PDE10A, FRMPD2, PCSK5, PSAP, TTC21B, PRKAG2, PAQR3, EML5, RERE, RRBP1, CDKN2C, CAMSAP3, KIF2A, TBXA2R, PLEKHA5, MLH3, PRMT2, DNMT3A, WDR18, GRIK5, PTCH2, DNAJC6, SGSM2, ZNF775, ZZZ3, ANO8, GPM6A, CHL1, MAP4K4, AAR2, PRR36, SLC27A1, LMO1, L1CAM, IKZF5, PLAG1, ARID4B, CDH16, TNIK, TBC1D30, KCNMA1, PUM1, TMEM47, DHRS7B, ANAPC1, ERC1, N4BP3, CTH, SP140, PLA2G15, TNS2, RPS6KC1, USP28, TJP1, TRDN, M6PR, BPGM, PROB1, NEDD4L, SYK, DLG3, PSD2, KIF1B, DCAF11, CADPS, CPEB2, MARK2, LRRC8D, ABHD5, BPIFB1, TXLNA, TTPAL, LMAN2L, PAPSS1, NUBP2, CREB5, ABL2, ANKS4B, MTMR1, MRTFB, CERCAM, SLC7A7, PDE8A, STX16, ASPH, DYSF, FRY, PHF20, PARVA, ARHGEF2, ST3GAL4, GPLD1, SNX19, IRF5, POT1, IGF2BP2, STARD9, MAVS, CNST, LPIN2, ELOF1, NME9, HOOK3, PLS1, DTNA, RHOBTB1, PKM, PPP2R2A, GNG7, SLC3A1, BAG6, RBFOX2, TTLL6, AIF1L, CDH7, ZNF219, PPP2R5C, CAMK2B, TCF7L2, ACACA, PAPLN, FEM1C, CSF3, OGDH, DENND6B, DIXDC1, PGAP6, POGZ, FN1, GTF2E2, NUDT13, CRTC1, ROCK2, ACBD4, BAZ2B, PER3, FAT2, CREM, CILP, SERHL2, QTMAN, MIA2, FXR1, RUNX2, ADAMTS17, PGAP2, ZMYND11, POLK, EHBP1, FAM133A, DDR1, TCF3, CCDC82, TMEM184A, NEO1, CLK4, ODF2, CACNA1A, MCM9, FGFR1, ARMC12, ARHGEF11, CUL2, RGS3, GARRE1, USP40, ARHGAP5, ZBTB14, MPP2, ARFIP1, NRXN3, MARK1, PTPRS, NDUFS6, WDR82, AKAP11, RAVER2, PDCD6, CACNA1C, SPTBN2, KCND3, MAP7, SLC26A2, RAB19, ST3GAL3, EDEM3, PPIP5K2, FAM114A2, ERCC6, BIVM, PEX5L, CD300LG, MYOF, ATP6V0A1, MRPL55, KAZN, BICD1, PROC, STRIP2, PRELID3A, MUC5AC, ZNF76, DUS1L, EEF1AKMT2, UNC5C, FAM13A, RUBCN, PLIN4, LHFPL2, TUBB2A, MYRF, DMGDH, ACTG2, OAT, AKTIP, IP6K1, LRP8, ELOVL1, NFYC, ABCC3, PTPRF, LRFN3, IFT54, AP1G2, SENP2, SOX6, ADAMTSL5, FOXN3, SEMA6D, NAV2, NABP1, PTPRZ1, TMED2, EMID1, ASXL1, WAPL, LTF, GPANK1, AP1B1, MYO18A, FANCC, ENTR1, PTPRM, SCRN1, RXRB, R3HDM2, POC5, PDE4DIP, SIRT5, PSD4, RAB11FIP5, EIF4G1, ADAP2, MBNL2, EIF2B1, GPR35, SETD4, APPL2, SPEG, ATXN3, ARMCX4, TTLL5, SLC9A5, ZNF527, COCH, POFUT3, DLG1, ATP12A, ORAI2, PAN2, PARS2, MTMR3, MICAL3, LPCAT1, COL18A1, PHF21A, GNA12, AK2, DYNC1I1, PRLR, FAXC, GFRA1, TRRAP, PALM2AKAP2, SAFB, SLC20A2, SPAG4, ANO4, ELOVL5, REPS1, LRCH1, MTIF2, GASK1A, COL27A1, NCOA2, PHLDA3, NCAPD3, HP1BP3, FMNL1, NRCAM, ATP8A1, AVPI1, SMIM12, INPP4A, AGFG1, BICRAL, UBR3, AKR1A1, TNRC6A, NDRG2, TCF23, PHLDB1, PCDH1, SYVN1, ABLIM3, RAD51D, DNM3, PPP1R10, RAPGEF3, LRRC40, DDIT3, TEX9, TMEM109, DCP2, GPM6B, VLDLR, KCNN4, YPEL2, RNF111, EXOC5, ELMOD1, SIPA1L2, DDO, ERCC1, XPOT, PDP1, SVIL, SPTAN1, SLC16A5, CACNA1G, EZH1, STARD5, PRRC2B, KANK2, NBEA, TUB, TJAP1, CEP70, KMT5A, ZMIZ1, WDR20, KDM2B, TRA2A, CANT1, FAM184A, IL34, ATXN2L, SESN3, GALC, KCNC1, FER, ZBTB20, MORC2, SPP1

Column: Table_8.xls-miRNA-lncRNA-mRNA-genename
Caption: Click here for additional data file
Genes (11): NRCAM, CGNL1, FAT2, SYK, INVS, MGAT5B, PLEKHA7, DIXDC1, FN1, KANK2, EDEM3
